Paper: PMC8546542 (part 1 of 2)
Source: Rummagene, which extracts columns of genes from supplementary tables. Genes are given as human symbols even where the study used another organism, and not in the table's order.

Column: mbio.02062-21-st002.xls-SupplementaryFile2-external_gene_name
Genes (410): TMCO6, ARFGAP2, POU5F2, CASP8AP2, MIER1, CEP290, SMC3, RGMA, STAG1, RTEL1, YPEL1, NOL8, NOD1, CNTRL, ZC3H13, C9orf152, CHAC1, CFDP1, BIRC3, SMAD6, HOOK3, AP5S1, IL11, ZNF66, ATF7, ARHGAP11B, RESF1, UFL1, MNT, DBP, DNAAF10, CXCL6, ADA2, ING5, PRX, MSX1, ENAH, FAM161B, LPIN2, TFAP4, KIF14, ERMAP, RBM5, ZNF497, CACNG6, TMEM101, PTGS2, FIGN, PRDM5, KRIT1, NINL, C11orf96, HMGB2, PRR15, SREK1, IFI44L, HMGN5, CSF3, KIF17, ANKZF1, GOLIM4, CSF2, DDX59, SLC8A1, TNFAIP3, KEAP1, SLF2, EIF3A, MUC5AC, AGAP9, ABHD15, HRCT1, CHD6, FAM181B, SAA2, ASNS, CWF19L2, NDRG4, MECOM, ING3, ARHGAP33, ZC3H12A, SLC29A3, IL6, RXRB, LMNB1, CCDC102A, TOP2A, TPR, SH3TC2, LTB, TNFSF18, GOLGA6L9, SMARCA2, EPC2, FRAT1, BDP1, ELF3, ASTE1, AKR1C2, METAP2, LRRC19, VCAN, PRR15L, PI3, CCL4L2, SMAD9, MATR3, SIM1, PDIK1L, TUT7, CHD2, SEMA3A, DDIT3, CTR9, DUOXA2, ESF1, NPTX1, ZNF33B, ASCL2, ID2, USP47, ANKMY1, KCNJ8, BOD1L1, IL17C, RRAD, BTBD8, NBPF1, PCMTD2, SESN3, MED23, SMOC1, GPRASP1, PPIG, VANGL2, CDAN1, NAIP, KCNN3, SP5, NAB2, FBF1, SGPP2, UACA, NFKBIA, HOXB8, CLSPN, TOR2A, TSC22D3, SCYL3, MIA3, OLR1, SESTD1, RYR1, DOLPP1, CEP68, HOXB3, LCN2, LIF, PHF20L1, MSH6, ERBB3, FBXW10, ESPN, ARHGEF35, MAPDA, SEC62, DUOX2, PPL, PPFIBP2, FRA10AC1, CXCL3, CXCL1, TBCE, CFAP184, NKAPD1, C5, PCDH10, SMAD7, UPF3B, PKD1L1, PRR16, SLC71A1, USF3, CXCL5, CAMKK1, DNA2, KANK1, HTATSF1, PCM1, IFT54, CALD1, KCNQ2, EPC1, KMT5B, DNMT1, CCL7, CXCL8, ZC3H6, MXD4, ACSM3, CXCL2, ZC3H8, ZNF546, NEXN, KITLG, EIF5B, HIRIP3, GTF2IRD2, ONECUT2, KAT6B, BRCA2, TCEAL4, PDHX, MXD3, TMC4, ZFP14, PHF14, SNX32, TNF, NCOA2, FANCE, ARHGAP11A, NEK5, CCL22, KLF15, NUCB2, SEPTIN11, LAMA3, WDR5B, CREB5, CDKN2B, ZNF709, GLYCTK, PKD2, UPF2, ARMCX5, NOP58, SCAPER, SELE, RSRC1, RBBP8NL, SPATA7, PREX1, ANP32E, CNTNAP3B, SPRY1, PDCD4, BCLAF1, KDM5D, CCDC66, PCED1B, SAA1, CEP135, RND1, DEK, ARID4A, DACT1, SLC4A4, UBD, CSPP1, CCL2, RFC1, RUNX3, CDK5RAP2, LUC7L2, NAIF1, SYNE1, MUC2, C21orf58, ZACN, OSBPL7, ITGBL1, THOC2, TMEM80, NOSTRIN, CCL20, ECM2, ARHGEF26, CTDSP1, SETDB2, OGN, BRD10, KCNE3, RNF135, ZRANB2, MSL1, CXCL10, DENR, ZNF326, ZNF678, VCAM1, AKAP9, BRCA1, BNIP5, IFT38, CITED2, TNFRSF19, RIMKLB, VMAC, CEP57, CAPS, SUV39H1, TLR7, MTERF4, SEPTIN7, MPHOSPH8, ICAM1, ID1, CACNB4, CNOT6, LDLRAD4, PATZ1, DYRK1B, LMO7, KIF20A, ERCC5, RNF217, KIF15, TAF6L, AREG, PLD6, TPBGL, UPF3A, PPP1R12A, ZNF233, SSTR1, ZNF367, PLPP6, KRT36, SCAF8, MBLAC2, IGF2BP1, MMP24, ZNG1F, PANK1, ANKRD26, NSRP1, GPER1, JMY, ANKRA2, TNFAIP2, BMI1, TFF1, ZNF888, PABPC1L, PLCL1, JRK, ESRP2, GOLGA6L10, RDX, RTL10, CLEC14A, USP49, PHF7, GLT8D1, PSIP1, EFNA1, MAP2K6, CARD8, KCNC1, ANP32B, FGD3, IL1B, TNFRSF9, PNISR, LEO1, BUB1B, ATOSA, RHCG, SH2D4A, ARMC5, CCDC25, ZNF830, CDKN1B, MND1, ZBTB3, CD7, KLHDC7A, PHF3, KAT5, DCDC2, CCDC191, GOLGB1, NME9, ZMYM3, CRACD, GPATCH11, ATXN3, SOX17, SERPINA3, TYSND1, MGAM, AMOTL2, B3GALT2, CDCA8, ALPP, CACNG8, ZNF407, RGS12, XPA, TCIM, PRICKLE1, CD34, CHST15, RSF1, ZNF117, OR2I1, HGH1, GPT2

Column: mbio.02062-21-st001.xls-SupplementaryFile1-All_condition_upregulated_DE_genes
Genes (206): IL1A, NINJ1, MAFF, EFHD2, LIMD1, S100A3, RELT, ICOSLG, NKX3-1, CBARP, MAP3K8, CXCL10, NFKBIA, NFKBIE, TNF, GPRC5A, JUND, TNFAIP2, ATP1B1, B4GALT1, NRARP, TNFRSF1B, NR4A3, FOSL1, ABTB2, TNIP1, FRMD8, SPOCD1, HSPA2, CSF3, CSF2, TUBB2B, PLPP3, SDC4, KLF9, RAB11FIP1, MFSD2A, LTB, SAMD4A, RRAD, BMP2, PHLDA1, ASPHD2, TRIP10, CHKA, UBASH3B, AKIRIN1, ARID3A, ZSWIM4, IRAK2, SERPINB9, HIVEP2, SOD2, STX11, CITED4, FZD8, DUSP10, SHB, CXCL1, EFNB1, STAT5A, NFKB1, FAM43A, CXCL5, GCH1, MAP2K3, DUSP4, EPPK1, EBI3, SLC12A7, IFNGR2, CSNK1E, LAMB3, CD83, SRXN1, DRAM1, TRIM16, BIRC3, ITPRIP, ZBTB21, PMAIP1, ZC3H12A, PSTPIP2, NEDD9, KCNN3, RND1, CX3CL1, NYAP1, TNFSF15, SGK1, RELB, KSR1, RNF24, MGAT5, CNOT12, AGO2, CCL2, NEDD4L, SEMA4B, PLAU, RHCG, TNFRSF10B, MRNIP, ANKRD33B, PLK3, SQSTM1, CEBPB, SERPINE1, WWC1, ZNF697, TM4SF1, CXCL2, SLC31A2, HES4, VDR, ELF3, UPP1, HRH1, RNF19B, IL7, PFKFB3, ETS1, YWHAG, FSTL3, CSF1, ZC3H12C, SPTBN5, KLF4, ADORA2A, IRF6, TIPARP, SLC25A37, ALAS1, BICD2, CYP1A1, GPR37L1, FZD9, CCL20, KIF21B, SYNGR3, HAPLN3, CXCL8, S1PR2, CDR2L, IGSF3, ZC3HAV1, NABP1, NOCT, CXCL3, NEURL3, CCN3, ARID5A, LITAF, HIC2, CEBPD, PANX1, BCL6, BCL3, TP53BP2, PPP1R15B, CDH5, CMIP, TRIM25, NFKB2, C3, ERRFI1, DUSP5, OLR1, ATF3, HELZ2, SBNO2, PMEPA1, EPOP, SAT1, LDLR, RNF114, SEC24A, ANO9, TNFAIP3, MEAK7, SMOX, PROSER2, IL4I1, TNFRSF9, ARHGAP31, CDC42EP2, EHD4, BTN2A2, OR2I1, IER3, IRF1, NHS, NFKBIZ, NOD2, ACHE, CFB, TRAF1, EPHA2, PIM2, ADARB1, ICAM1, FAM167A, JMJD6, TUBB2A, SOCS1, FBXW10B

Column: mbio.02062-21-st001.xls-SupplementaryFile1-HCE_conditions_upregulated_DE_genes
Genes (259): H1-0, ZNF101, ST3GAL1, ARMCX3, CAPN5, SLC6A6, CTNND1, TNFRSF11A, SHH, ARHGAP29, ZSWIM6, AKAP12, TFF1, SPEN, SNRK, FOXO3, HS3ST3B1, DLL4, SVIL, ZHX2, ERO1A, SLCO2B1, SIRAL1, TUBA1A, TPBG, KCNJ10, CRK, IGF2, OXTR, JARID2, GLS, PPARD, CACHD1, L1CAM, RABGEF1, KIAA1217, TTC9, ELK3, HOXC6, TNS4, TRERF1, MARK4, UTP3, AKAP13, KIFC3, RUBCNL, BDKRB2, FOXP1, ZNF267, UBD, SNPH, MTCL1, RGMA, SLC45A4, NAV2, TEAD1, CSDC2, NPHS1, LNX1, ETV3, RHBDL3, CXCR5, BTBD19, NPR1, PRR5L, SH3PXD2A, MAML2, PRRG1, TES, TBC1D8, MYO1E, FAM241A, DOT1L, PTP4A3, SAA1, AMPD3, LRG1, CACNG8, PUS3, TLE4, HES2, ADNP2, GJB2, HLX, CGN, POU2F3, SGPP2, TRAF3IP2, MED29, NAB1, CCRL2, CBR3, TP53INP2, FRMD5, IL10RA, ATP10B, EGFR, CGNL1, LMO2, TIMP3, SLC41A2, TRIM15, CREB5, PELI2, MXD1, IL17C, TPPP, TENT5C, CYLD, RGL1, TUFT1, TMPRSS2, SH3RF1, TMOD1, ADM, LUZP1, ARL14, JAK1, OPTN, EGLN3, PALM2AKAP2, HS3ST1, NT5E, CYP3A5, CLDN6, MAPRE2, ZNF503, AFAP1L2, IGF1R, SERPINA3, AREG, SLC30A2, C2CD4C, SLC52A3, LIMD2, NAP1L5, ITGAX, SH2B3, PDLIM5, UBE2H, DUOXA2, HOXA1, CRIM1, DNAJC6, C21orf91, GJA3, IRGQ, ROR1, ALCAM, ISG20L2, MUC2, RIMKLB, ARMCX4, NFAM1, CCL7, HMOX1, RAB7B, DRC10, PRKD3, MED26, SDCBP2, CDKN2B, RNF152, BNIP5, STXBP1, MUC13, NLRP1, STYK1, RAET1L, STK4, CD34, TPBGL, ZNF827, FHDC1, KLC1, SLC41A1, FRK, SAA2, SYBU, COL16A1, FNDC3B, IGFBP3, SLC7A6, KIF13B, CYP26B1, PDP1, RELL1, LENG9, MICAL3, FUT2, AGPAT4, MAPK1IP1L, SLC16A9, MUC5AC, LYPD3, CHST7, SYNJ2, ZNF609, SH2D3A, ABAT, ZFAND5, HIPK1, SAMD4B, SORBS1, DUOX2, CCDC80, COL13A1, NAV1, GCC1, MYLIP, GABRE, RASGRP3, FOXO1, AATF, GRHL3, FLT1, HIP1, AKT3, SGMS2, CTTNBP2NL, KRT7, LCN2, ATP6V1C2, EFNB2, PTGER2, WNT7B, TRMT10C, PI3, FAM222A, MAFA, NCOA3, IFNGR1, AFF4, LYN, PLEKHM1, ETV6, LAMA3, KCNK1, DLC1, ARHGAP26, TRIM10, LHFPL6, CDC42EP1, RASSF5, SSTR1, PSPC1, ELL2, MAP3K9, KIAA0040, GK, PHOSPHO1, CCL22, PLEKHG2, GRAMD2B, LETM2, NOS2, DENND2B, ZNF469, MAST4

Column: mbio.02062-21-st001.xls-SupplementaryFile1-HCAE_conditions_upregulated_DE_genes
Genes (245): VXN, SRSF2, EDN2, NLRC5, GPX3, SRC, IFIT2, NOTUM, EFNA1, LRRC32, PKD1L1, SLC15A4, C1QTNF1, FBXW10, PTX3, MAFG, SHISAL1, FAM163A, DDN, HDAC1, IL18R1, BCAR3, NGF, PLEKHF1, SOCS3, HSPB8, S1PR1, FGFR4, NPPB, SLC35G2, CXCL6, WSCD1, PKIG, TIFA, CD7, ESM1, SQOR, USP10, RAP1GAP2, PDXK, EVA1C, RAB9A, CXXC5, DYRK2, G3BP1, BAK1, ETS2, MSI1, HKDC1, C11orf96, CGAS, NOTCH1, IL6, ITPRIPL1, VCAM1, TSKU, F12, PAPPA, ITPKB, QRICH2, SFRP1, THSD1, FGF5, P2RY11, TMEM120A, SPSB1, DEXI, COL27A1, SACK1G, RNF121, TMC6, TTC39A, CCDC85A, NRP2, DUSP14, CHMP1B, UCN2, MN1, SELE, KRT17, MEX3A, CDKN2D, SQLE, AGFG1, LPXN, NOTCH3, SRSF3, ASPNAT, TPST1, TGIF2, PDE3A, LIF, TNFRSF10A, EGLN1, CD274, PWWP2B, CREM, MSX1, GNB1L, SAV1, KLF6, NQO1, PLLP, CBX4, NPTX1, MRPS24, RNF122, CARMIL2, AEN, TXNDC11, CSRNP1, AOC2, SV2A, DUSP16, BHLHE40, ZNF672, MOB3C, UBE2J2, GPR37, TOMM7, PPIF, FST, TYMP, TNFRSF11B, PLEKHO2, ADAM8, RDH13, B3GNT7, RIPK4, DCUN1D3, JUP, IRF2BPL, CCDC184, GFPT2, MMP1, CNKSR3, MEDAG, SLC2A3, SLC6A8, RASSF1, ZBTB46, TNFRSF10D, NFATC2, TANK, IRF8, ICAM5, SUN1, LRRC14, CRISPLD2, LMTK2, CLDN1, ARF4, DKK1, F3, TBC1D22B, SLC7A2, RAB42, ADORA2B, PFKFB4, RFLNA, UBE2G1, JUNB, TMEM102, TRIM73, ADGRA3, SOX9, SOCS2, ZNF516, STARD8, SOX18, TMEM121, SLC7A8, PTGS2, RIPOR3, BNC1, RUNX3, CYGB, ANKRD1, GTF2IRD1, TRAF4, TRIM47, SLC25A29, FASTKD5, SLC39A14, ATP5PO, RAB33A, URGCP, CASZ1, E2F7, SIDT2, FUT1, FGF11, CDC42EP4, USP18, IL1B, ZNF217, FTH1, ARHGAP45, IL11, CKB, SERTAD1, CHSY1, LRRC8E, SPATA2L, KCNJ12, CD200, MBP, HSPA1A, TMEM120B, FAAH, LEPROTL1, MID2, POLH, ABCG2, EDN1, STARD10, H1-1, KLHL36, NEURL1B, ETV4, TNFSF18, TMEM217, IRF2, TCIM, HBEGF, SLC25A28, TXNRD1, SMOC1, PDGFB, ADGRB2, TGFBR2, SOX17, ST3GAL4, ANKLE1, FOXF1, MT1E, TMEM156, SSTR2, RHOB, SAMD14, SOX7, PIM3, ARMCX2, CELF1, ARRDC2

Column: mbio.02062-21-st001.xls-SupplementaryFile1-Fn23726_conditions_upregulated_DE_genes
Genes (5): RPS6KL1, CDK2, TNC, RNF4, FYN

Column: mbio.02062-21-st001.xls-SupplementaryFile1-HCE_Fn23726_only_upregulated_DE_genes
Genes (34): NECAP1, FSD1, HEY2, ZFP57, ZNF274, USP43, DCLK1, SRFBP1, LRRC49, ERVK3-1, ATAD3B, TMC7, ZFYVE27, HERPUD1, LHX9, SPRED1, IL23A, NAA40, INKA1, RGS10, TRIM31, PIGR, CA2, ROBO4, PPHLN1, TEX14, RAB30, PRDM1, AUNIP, AP4B1, SBDS, MARCHF4, DISP3, IQCJ-SCHIP1

Column: mbio.02062-21-st001.xls-SupplementaryFile1-HCE_Fn71_only_upregulated_DE_genes
Genes (198): NFIX, NDUFS6, MT-ND2, ZNF608, PCDH7, HDAC4, NOS1AP, RAC2, CCNK, DYNLL2, MARK2, EMP1, UNC5B, YJU2B, SSBP3, RBMS2, TGFB1, MT-ATP6, SOCS7, IRS2, GRAMD1A, UBAP2, CNIH2, NTN1, FOXP4, SIM2, RPL11, SPATS2L, LGALS9, PXN, RILPL2, STRIP2, ZNF775, CHST11, SNRPD3, RPL36AL, NOL4L, TNFRSF21, DOK3, ONECUT3, GDPD5, ARHGAP27, ATF5, KIF7, SBK1, LMTK3, BRD2, COL9A2, NCMAP, WNT4, MAPRE3, CYTH3, MAF, TCF20, NOLC1, LRFN3, LIPH, UBN1, SURF2, HCLS1, BRSK2, CRIP2, PHLDB3, IL17RD, HS6ST1, SLC16A13, S100A14, ATP1A3, GPR153, OSBPL2, TRIM3, FOXO4, NUP98, ZMIZ2, TBP, MYORG, C1orf116, APEX2, ADORA1, GPR161, RBMS1, ARSJ, FGFBP1, LINGO1, CCDC9, TPM1, SUSD6, FAM89B, SH3BP2, PLEKHG5, PAX9, TSPYL2, MAP7D1, SIX2, ARHGEF4, KIAA0513, MT-CO2, RUBCN, NUDT4B, GBP2, HDAC9, SLC36A1, IGF2BP2, SPATA33, SCARF2, LTBP2, MYB, AKIRIN2, PRAG1, HOXA4, COL4A4, INPP5J, LACTB, PPP1R13B, NKIRAS2, BEND7, DBI, NKX2-1, ALOXE3, SAFB2, PID1, NBPF3, PPARGC1B, ERFE, MT-ND3, IFITM3, ARHGEF18, SLC40A1, BAG3, MAP3K11, ZNF205, SRCIN1, FGFR1, CES3, WIPF2, SOX13, SLX4, OAF, PPP1R13L, RRBP1, SLAIN2, ISY1-RAB43, ZCCHC14, CTSL, GPSM1, CUEDC1, TOX2, ABCA8, NSMCE3, TOLLIP, GSDME, MLXIPL, VPS37D, ABCG4, IHO1, PLEC, KCNC3, ARTN, CYSRT1, ZNF462, KLC3, RRP1B, AMBRA1, VASH1, PIP5K1C, MT-ATP8, PAG1, WDR3, AUTS2, JDP2, ZNF512B, RHOBTB2, NES, SPATA2, MUC3A, PIGH, PTGR1, LAMP3, GLI2, LPP, ANKS6, SLC45A1, BCO2, DAAM1, CAPN12, SMAP2, C13orf46, MT-ND1, SRGAP2C, PRR5-ARHGAP8, TP53I11, GPR137B, HEY1, MYPOP, GIPR, CD74, LENG8, FOXC1

Column: mbio.02062-21-st001.xls-SupplementaryFile1-HCE_Fn73_only_upregulated_DE_genes
Genes (79): ZNF641, FKBP14, APAF1, FGD6, FHIP1A, KDM5B, SENP5, LRRC7, STK38L, CELF2, GALNT4, PAWR, CAB39, C2CD2, PTPRJ, COL4A1, FAM135A, KDM5A, KIAA1671, FNIP2, SYTL4, RAB21, LGR4, SOAT1, MAGI3, USP12, RAPGEF2, AP1S3, TSLIG3A, TLR3, ARL5B, PABIR1, IPMK, PIKFYVE, ZNF343, LACC1, RAP2B, LYST, CEMIP2, NKRF, ZBTB38, PAQR5, IFI44, APLF, LPIN1, LRRC8B, ASAP1, CCSER2, BIN3, PGBD1, ARIH1, CATSPER2, ARHGAP24, SAMD9L, CDC42BPB, SPECC1L, RNF144B, MYO1B, MAK, LARP4, SLC10A7, SYTL2, CYP24A1, KIF1B, PEAK1, PDZD2, NR3C1, FILIP1L, RALGAPA2, KIAA1958, PLEKHA8, PHF20, SIK2, JAZF1, MPZL3, ANKRD13C, GDA, NAT1, LCA5

Column: mbio.02062-21-st001.xls-SupplementaryFile1-HCAE_Fn23726_only_upregulated_DE_genes
Genes (823): EXOSC4, AHSA1, KHDC4, TBC1D20, TPD52L2, QRFP, SCD5, THOP1, ELOVL1, STK11, ALDOA, TNPO2, SNX33, RPL4, SWI5, TOB2, MRPL14, OGDH, LGALS3BP, PDCD11, EMC6, QSOX1, KLHDC8B, ACTN4, FKBP4, GORASP1, CIB1, GSTP1, RHBDF2, MISP3, SCAMP3, PPIB, SERPINH1, CENPX, PRRX2, GAREM1, CARS2, CIAO2B, RPS11, EIF3I, OAZ1, POLRMT, ZNF771, CPT1A, ZNF581, BTN2A1, PSMD8, PSMC3, DHCR7, USP36, C1R, BACE1, CSPG4, WRAP73, TMEM109, DDT, ITPR3, VEGFC, ZNF703, SMCR8, MPP2, FHL2, KCNJ14, COX8A, ARPC2, USP11, CYC1, TIGD5, FTL, CACNB1, SIPA1, PDXP, JAG2, ILF2, EMP2, CANT1, POMGNT1, POLR2C, FBXO31, ATP5MC1, CCNE1, IFI27, SF3B5, GALNT6, EPHB4, SEPTIN9, NSMCE1, ACO2, LFNG, TRIM46, TIMP1, ATP13A2, RPA1, AQP1, VANGL1, CAMSAP3, SH3BP4, ADGRL1, GEMIN4, MRI1, FIBP, STAP2, ETHE1, IDH3B, PTPRS, ACTG1, CREB3L1, RPL27, CARD19, NENF, MTA2, FGFRL1, POLDIP2, PSMB5, NUTF2, ANKRD27, ZNF593, RASSF7, MLX, DHDH, SLC46A1, FDFT1, BYSL, MTFP1, STK10, GOT2, JAG1, PRDM8, MPZL1, MAP2K2, NDUFB7, CYSTM1, SLCO3A1, COPS6, ELK1, NHP2, TJP2, LDHA, COX6B1, PRMT1, ADGRG1, CTDNEP1, PTPRF, NDUFS7, SLC25A5, LOXL3, TUFM, GPRIN2, ADRB2, RPL13, FAM219A, YWHAB, SNX12, PEPD, MYDGF, RPS18, LGALS3, KCTD11, B4GALNT4, ITPKC, DNAJC5, RPLP2, WDR18, FOXF2, TWF2, UBE2M, BACE2, ZNHIT1, ESYT1, EEF1G, ST6GALNAC6, STIP1, RNH1, MTX1, NRBP1, CHST2, TUBB3, MRPL28, IST1, TRAPPC5, DCTPP1, CDC34, MSC, C2CD2L, PPT1, SPARC, C19orf12, ASF1B, PSMB8, PRDX6, PAFAH1B3, ZNF423, ACTB, FOXO6, MAPKAPK2, RTN2, SEMA6B, NEU1, HYAL2, SNRNP200, NF2, ATG4B, DGAT2, TG, TSSC4, DIPK1B, H2BC6, HSF1, EIF1B, CGA, SSNA1, IP6K1, MEX3D, UBA1, RASIP1, ABHD8, IL1RN, CCDC85C, SIN3B, RAB20, UBC, PYCR1, PLXNA1, IRF5, DDX39A, H3C3, SRSF9, GUK1, EIF3G, ATOSB, MIER2, MT1X, ERGIC1, CNN1, MRPS18A, SMDT1, LRRC15, MYD88, SF1, CALR, ACLY, ITM2C, MZT2B, CGB7, DHPS, ZDHHC18, NME3, TMBIM6, PTDSS2, TSPO, GNA11, RAC1, GLB1L2, PPP5C, ATP6AP1, CCT7, KCNH2, LGMN, SKIDA1, H3-7, ZNF142, VIM, PFKL, ELAVL1, MON1A, MIEF1, TENT5B, MRPS2, TAGLN2, ATG101, TCF3, TUBB, GTF3C1, CLK3, C1QL1, KRT8, RPL13A, NSMF, HSPBP1, SLC38A5, RPS6KA1, SLC25A19, HTRA1, FJX1, UBE2O, FAM171A2, HSPA8, PSMD9, DEDD2, CSNK1G2, PCDH1, RACK1, RPSA, CRKL, NDUFB8, TRIP6, PARP12, EGFL7, BCL2L12, UBE2S, ALDH1B1, ANKLE2, EXT1, NDST1, PITRM1, HLA-A, PTGER4, RFXANK, AP5Z1, CSTPP1, KDM2A, VKORC1, DCAF12, H1-10, FADS3, PKM, ITGA7, H2BC26, FRAS1, LRP3, CDIPT, KRTCAP2, ZDHHC14, APRT, FKBP10, IMPDH1, TSPAN14, XPNPEP1, RPL10, TRIM8, PIEZO1, POP7, PSMA7, PHB1, LSS, ZPR1, PBX4, CXCL16, SYDE1, BSG, IMP3, AXIN1, FMNL1, RUSC2, DEDD, SREBF2, EIF3F, RALY, ZC3H7B, MPRIP, C11orf68, FAM171A1, P2RY2, PPP1R15A, MYEOV, KHSRP, TMEM248, P2RX4, CORO1C, LZTS2, ATOX1, PKP1, XPO6, APBB1, TALDO1, CS, CLPB, FHOD1, RPS19BP1, RNASEK, B4GAT1, VPS26C, EIF4A1, FOXK2, TMEM131L, TRAPPC4, DBNDD1, CACFD1, MFSD12, DDX39B, EMC3, JPH2, SYNGR1, SMPD2, XRCC6, CEP104, NAGA, FLNC, EEF1B2, MZT2A, RPS5, RGS19, ATP6V0D1, SNRPN, RPS17, SLC52A2, CAMSAP1, NYNRIN, GYS1, CCDC120, CLTA, PSMB7, ARF3, EGLN2, TAOK2, SDHAF2, MGAT4B, LLGL1, MGLL, PSMC4, RPL28, EIF4H, RELL2, ZNF296, PRDM4, TMED9, FBXL18, PCBP4, GPR108, NOTCH2NLC, TMEM54, AP2S1, ALDH4A1, IGFBP4, FKBP1A, CAP1, PSAP, FAM131A, POLR2L, EIF5A, RAI1, SURF4, GNAS, FDPS, SDHB, RPS15, TMUB2, TUBA1C, RRP7A, APBA3, COA3, HMCES, DOCK6, SLC22A5, CD151, SELPLG, E4F1, HNRNPL, MAP1LC3A, RPL7A, DVL1, GALK1, NCS1, NFKBID, NT5DC2, COX5B, TOR4A, PSMB6, DDOST, MARCKSL1, SLC45A3, AKR1B1, TUBB4B, PPP2R1A, GGT7, TNFRSF12A, THY1, TRIM32, GPI, FLNA, ZBTB4, RPS4Y1, PFKP, ARFIP2, DUSP1, POLR3K, UCK2, TRPV2, MTCH1, TMEM115, G6PD, BAMBI, GSR, RAB2B, ALYREF, MAP1S, AACS, BAD, RASL10B, CCDC86, RPL41, PRPF8, GAPDH, TIMM17B, PDLIM1, COL8A2, SSR4, CD276, NUP85, PSMB10, SERF2, RPS2, CCDC167, MOB2, SELENOM, ATP2A2, MLF2, SNRPD2, KCMF1, PGAM5, EDC4, LASP1, HDHD3, SEC61B, GNB2, PCBP1, GET4, ILK, CUTA, PROCR, CDCP1, PPME1, STIM1, HM13, DRG1, HCN3, RANGRF, DIAPH1, VPS18, PSMB3, BCL6B, MRPL12, SYNGR2, SNRNP40, MACROH2A1, MOGS, FASTKD4, SIRPA, RPUSD1, INAVA, ELF4, PHF8, MT1A, SEMA4C, SEC61A1, LRFN4, PLXND1, SERP1, ZMYND19, IL24, AUP1, CCT3, ILRUN, EIF3CL, EIF3C, CTSB, GCAT, MX1, KCTD1, SAPCD2, STX8, IFI30, KDELR2, TLN1, SERTAD3, PLEKHO1, PLPP2, SCARB1, REPIN1, H2AJ, FBLN1, GPX4, CMTM3, LRRC59, FEN1, MPST, NUP93, UBL4A, BHLHE41, H3C1, PRMT5, PIP4P1, WDR74, TMEM205, PUSL1, RPN1, IL15RA, TACR2, MAP4K2, NBL1, STARD13, TMEM222, LAMC3, PCBP2, ADAM15, ELOF1, DNASE1L1, CDA, PMP22, WDR77, CDYL, UQCRC1, NAA38, EMP3, DNPEP, ARHGEF7, ZNRF1, SLC29A1, TBL3, GANAB, PNKD, ANXA6, SECTM1, SMURF2, PIM1, RPL19, NELFCD, CYB5A, AGAP1, STBD1, ANXA2, TUBA4A, C12orf57, RCC1, GALE, ANKRD34A, PPIA, NPRL2, ZNF71, NUP62, CLUH, NOTCH2, SLC75A1, ATP1A1, CHPF2, CD82, SLC35A2, RPL18A, MAPKAP1, NT5C3B, SLC50A1, HSP90AB1, RAPGEF1, RPUSD2, TOMM40, SLC10A3, HADHA, CNP, C2CD4B, SNN, ZNF467, TSPAN9, CASTOR2, TYRO3, ALKBH5, TAS1R3, EEF2, BOLA2B, IL2RG, NECTIN1, IMPDH2, CDCA4, MRPL55, SPRY2, RPL18, LETM1, ENC1, CSTB, SNRPB, DHCR24, SIGIRR, PEDS1-UBE2V1, PSENEN, DNAJC14, TBL1X, PHPT1, RTCB, LRFN1, IFITM1, GRINA, TUSC2, KCNK7, CCDC85B, GSTM4, TBKBP1, PTGFRN, RPS16, SLC66A2, RBPMS, BLVRB, USP42, TUBA1B, UBQLN4, REEP5, LIPE, TFE3, MRPL52, ERCC3, ACOT7, NOP10, SSR2, TPI1, GIPC3, RPLP0, RPL32, ERF, DFFA, AGPAT3, EIF6, TGIF1, TMEM259, ARF1, VCP, CLCN4, MIF, COX6A1, GALNT2, PDE4A, HLA-C, COX14, EIF1AD, FLNB, MAST3, NIPAL4, CLPP, ZNF574, SND1, RNF223, ENO1, AGPAT2, PSMB4, S100A10, KARS1, NDUFB10, PSMD3, GPR4, EXT2, AMMECR1L, RPS27, PHC2, TRABD, SAE1, ACTN1, PLIN3, ARMC7, BSCL2, ZBTB7A, RPS3, RPL8, PDLIM2, MRPL20, RASD1, RPL36, ASB6, TKT, LGALS1, ORAI2, CHMP1A, MFN2, GTPBP3, DEF8, RPL15, PPP2R5D, CYB5B, COX5A, INPP5A, CAPNS1, CYB5R2, NACAD, ATP5MC2, C1orf122, NSDHL, NDUFA11, TEAD3, EEF1A2, SH3BP5L, THOC5, LAYN, TUBB6, RPL29, ASB1, H2BC5, MRPL53, FOXC2, RARG, SENP3, PYGB, PHKG2, PGK1, RHOC, PRDX2, POFUT2, FXR2, NCLN, MARCHF9, CYB561, FAU, CRABP2, DDB1, SLC25A6, XTBD1, SDF2L1, SNU13, RAB5C, LYPLA2, DAD1, RAB3D, KIAA2013, LY6K, TUBG1, UQCR10, H4C4, CD81, RPL3, TRIM11, AHCY, IRF2BP2, COX4I1, RPL38, MRPL17, PTK7, RPS10, BRK1
